Paper: PMC13646873
Gene lists read by software from the paper's tables and supplementary files (Rummagene). Names were converted to human gene symbols, whatever the organism studied; row order is not kept.

Column: ALL-81-3533-s002.pdf-1-IDO1_FETUB
Genes (12): CCL26, CST1, CST2, IFNG, IL24, IL36G, IL6, KLK7, KRTDAP, OAS2, POSTN, RNASE7

Column: ALL-81-3533-s002.pdf-1-FETUB
Genes (9): CPA3, CST1, CST2, IL24, IL36G, IL6, KLK7, KRTDAP, RNASE7

Column: ALL-81-3533-s002.pdf-1-Unnamed_1
Genes (10): CCL20, CCL26, CSF3, CST1, CST2, CXCL5, FETUB, IDO1, OAS2, POSTN

Column: ALL-81-3533-s002.pdf-2-IDO1; ALL-81-3533-s002.pdf-3-IDO1
Genes (17): CCL20, CCL26, CPA3, CSF3, CST1, CST2, CXCL5, FETUB, IFNG, IL24, IL36G, IL6, KLK7, KRTDAP, OAS2, POSTN, RNASE7

Column: ALL-81-3533-s002.pdf-12-Unnamed_0
Genes (15): CCL20, CCL26, CPA3, CSF3, CXCL5, IFNG, IL24, IL36G, IL6, KLK7, KRTDAP, OAS2, POSTN, RNASE7, TAC1

Column: ALL-81-3533-s002.pdf-12-IFNG
Genes (16): ALOX15, CCL26, CD24, CLC, CRLF2, CST1, CST2, FETUB, IL24, IL36G, IL6, KLK7, OAS2, POSTN, PRSS33, RNASE7

Column: ALL-81-3533-s003.xlsx-Tab_S1-Table_S1-1_Correlation_matrix_of_nasotypes_from_all_pediatric_samples_N_265_-_Spearman_r_values; ALL-81-3533-s003.xlsx-Tab_S2-Unnamed_1; ALL-81-3533-s003.xlsx-Tab_S3-Unnamed_2; ALL-81-3533-s003.xlsx-TabS4-Table_S4-1_Correlation_matrix_of_nasotypes_from_all_adult_samples_of_the_ALLIANCE_cohort_N_149_-_Spearman_r_values; ALL-81-3533-s003.xlsx-Tab_S6-Table_S6_Correlation_matrix_of_nasotypes_from_all_pediatric_nasal_samples_from_the_URECA_cohort_N_353_-_Spearman_r_values; and 6 more
Genes (18): CCL20, CCL26, CPA3, CSF3, CST1, CST2, CXCL5, FETUB, IDO1, IFNG, IL24, IL36G, IL6, KLK7, KRTDAP, OAS2, POSTN, RNASE7

Column: ALL-81-3533-s003.xlsx-Tab_S2-Unnamed_12
Genes (14): CCL20, CCL26, CPA3, CST1, CST2, CXCL5, FETUB, IDO1, IFNG, IL36G, KLK7, KRTDAP, POSTN, RNASE7

Column: ALL-81-3533-s003.xlsx-Tab_S5-Unnamed_6
Genes (8): CST1, CST2, CXCL5, IDO1, IFNG, KLK7, KRTDAP, RNASE7

Column: ALL-81-3533-s003.xlsx-Tab_S13-Unnamed_3
Genes (43): ANKUB1, CCDC17, CCDC78, CCL26, CDHR3, CFAP157, CFAP43, CFAP46, CIMAP3, COL17A1, CST1, DNAH3, DTHD1, DYDC2, EFHC1, ERICH3, FAM216B, HYDIN, KCNJ16, KRT14, KRT5, LGALS7, LGALS7B, MAPRE3, MORN5, MUC5AC, NOS2, NTRK2, ODAD4, POSTN, PRB1, PRB4, RETNLB, RP1, RSPH1, SLC9B2, SNTN, STOML3, TFF3, TMEM190, TP63, TRAT1, ZBBX

Column: ALL-81-3533-s003.xlsx-Tab_S13-Unnamed_6
Genes (15): ABHD11, CD74, CHST9, CXCL6, EIF5, KLF6, MAFF, MAP3K8, NF1, OLA1, PTRHD1, RPS29, SCGB3A1, SLC25A46, SORBS2

Column: ALL-81-3533-s003.xlsx-Tab_S14-Unnamed_6
Genes (340): ABCA5, ABHD2, ABLIM1, ACBD3, ACSL3, ADAR, ADGRF1, AFF1, AFF4, AHR, AKAP13, ALOX15, ANKRD11, ANKRD12, ANKRD28, ANXA1, ANXA11, APLP2, ARFGEF1, ARHGEF12, ARID1B, ARID4B, ARIH1, ASAH1, ASH1L, ASPH, ATF7IP, ATP1A1, ATP1B1, ATRX, B2M, BAZ2B, BIRC6, BOD1L1, BPIFB1, CALR, CAMK1D, CCDC12, CCDC186, CCDC47, CCL26, CCNL1, CCPG1, CD44, CD46, CD55, CD63, CD74, CD9, CDC37, CDC42BPA, CDH1, CDK13, CEACAM5, CERT1, CFB, CFH, CHD2, CHD9, CLDN4, CLDN7, CLINT1, CLIP1, CLTC, CP, CPNE3, CRYBG1, CSNK1A1, CSTA, CTNND1, CTSC, CTTN, CYBA, CYP51A1, DAPP1, DDX17, DDX3X, DDX5, DENND2C, DHRS7, DHX36, DLG1, DNAJC3, DSE, DYNC1H1, DYNC1LI2, ECHDC2, EIF2AK2, EIF5B, ELF3, EMC3, EPS8L2, ERBIN, F3, FAM133B, FAM177A1, FAM3C, FAM3D, FARP1, FBXO34, FCGBP, FDPS, FLNB, FNBP4, FNDC3B, FOSB, FOXN3, FUS, GALNT1, GALNT3, GLG1, GOLGA2, GOLGA4, GOLGB1, GOLM1, GPBP1, GPRC5A, GRAMD2B, GRN, GSN, GSTK1, HERPUD1, HES4, HLA-A, HLA-B, HLA-C, HLA-DRB1, HLA-E, HNRNPH1, HOOK2, HS3ST1, HSPA5, IFI27, IKZF2, INSR, IRF1, ITGB1, ITGB8, KANSL1, KAT6B, KDM5A, KDM5B, KIAA0319L, KLF3, KLF6, KMT2C, KRT7, LAMB3, LAP3, LCN2, LCOR, LGALS3BP, LLGL2, LMO7, LPP, LRP10, LY6E, LYPD2, MACF1, MAFF, MAGI3, MAL2, MAP3K8, MBTPS1, MCL1, MED13L, MET, MIA2, MIDN, MPHOSPH8, MT-ATP6, MT-CO1, MT-CO2, MT-CO3, MT-CYB, MT-ND1, MT-ND2, MT-ND3, MT-ND4, MT-ND5, MT-ND6, MTCH1, MTUS1, MUC1, MUC16, MUC20, MUC4, MVP, MYCBP2, MYO6, N4BP2L2, NAMPT, NCKAP1, NCOR1, NET1, NF1, NFAT5, NFKBIZ, NKTR, NPEPPS, NR4A1, NUFIP2, NUMB, OGA, OPTN, OS9, PARP14, PATJ, PAWR, PDIA3, PDIA4, PDLIM5, PDXK, PHACTR4, PHF20L1, PIGR, PKN2, PLS1, PLXNB2, PNISR, PNN, PPP1CB, PPP1R12A, PPP1R15A, PPP2R2A, PRP4K, PSMB8, PSME4, PTP4A2, PTPN2, PTPRZ1, PTTG1IP, RAB11FIP1, RAP1B, RBM25, RBM39, RBM47, RBM5, RERE, RIOK3, RND3, RNF19A, RNF213, RPAIN, RPN2, RRBP1, RSBN1L, RSRP1, RUFY3, RUNX1, S100P, SAA1, SAA2, SAMD12, SAT1, SBF2, SCGB3A1, SDC1, SDC4, SEC31A, SEC62, SELENOS, SERPINB13, SERPINB2, SERPINB6, SGK1, SH3PXD2A, SLC38A2, SLC44A4, SLC6A14, SLFN5, SLK, SLMAP, SLPI, SMCHD1, SMG1, SON, SP100, SPAG9, SPINT1, SREK1, SRRM2, ST14, ST6GAL1, STARD10, STAT1, STAT3, STIM2, STK17A, STK24, SUN1, SYNE2, SYNGR2, SYTL2, TAPBP, TBL1XR1, TC2N, TCF25, TES, TET2, TGOLN2, THOC2, TIMP1, TJP1, TJP2, TM9SF3, TMBIM6, TMEM165, TMEM87A, TMPRSS4, TMSB10, TNFSF10, TRA2A, TRA2B, TRAK1, TRIM44, TRIM56, TRIP12, TSPAN1, TSPAN3, TYMP, UBE2D3, UGCG, UHMK1, USP34, VMP1, VPS13C, VPS37B, VPS4B, WARS1, WFDC2, WSB1, XBP1, XRN1, YME1L1, YPEL5, ZMYM2, ZMYND8, ZNF207, ZNF292

Column: ALL-81-3533-s003.xlsx-Tab_S19-Unnamed_7; ALL-81-3533-s003.xlsx-Tab_S20-Unnamed_7
Genes (15): CCL20, CCL26, CPA3, CSF3, CST1, CST2, CXCL5, FETUB, IL24, IL36G, IL6, KLK7, KRTDAP, POSTN, RNASE7

Column: ALL-81-3533-s003.xlsx-Tab_S24-Unnamed_7
Genes (7): CXCL5, IL24, IL36G, IL6, KLK7, KRTDAP, RNASE7

Column: ALL-81-3533-s003.xlsx-Tab_S25-Unnamed_7
Genes (10): CCL20, CCL26, CPA3, CSF3, CST1, CST2, CXCL5, FETUB, IL6, POSTN

Column: ALL-81-3533-s003.xlsx-Tab_S31-Unnamed_1
Genes (1538): A1BG, A2M, A2ML1, ABCA3, ABI1, ABI3BP, ACE, ACE2, ACHE, ACP3, ACTA1, ACTA2, ACTB, ACTBL2, ACTC1, ACTG1, ACTG2, ACTN1, ACTN4, ADA, ADA2, ADAM10, ADAM9, ADAMTS13, ADAMTS15, ADAMTS20, ADAMTS3, ADAMTS4, ADAMTS5, ADAMTS9, ADCYAP1, ADGRB1, ADGRE5, ADGRG1, ADIPOQ, ADM, ADNP, ADORA1, ADORA2A, ADPRH, ADRA1A, ADRA1B, ADRA1D, ADRA2B, ADRA2C, AEBP1, AFDN, AFM, AFP, AGA, AGR2, AGRP, AGT, AHSG, AIFM2, AIMP1, AKR1A1, AKR1B1, ALB, ALDH3A1, ALOX5, AMBP, AMH, AMN, AMY1B, AMY1C, ANG, ANGPT1, ANGPT2, ANGPT4, ANGPTL1, ANGPTL2, ANGPTL3, ANGPTL4, ANKZF1, ANOS1, ANPEP, ANXA1, ANXA13, ANXA2, AOC1, APCS, APELA, APLN, APOA1, APOA4, APOA5, APOB, APOC2, APOC3, APOD, APOE, APOF, APOH, APOL1, APOL4, APOO, APP, AR, AREG, ARG1, ARSG, ARTN, ASAH1, ASH1L, ASIP, ATP4A, ATP5PF, ATRN, ATXN10, AVP, AXL, AZGP1, AZU1, B2M, B4GALT1, BARX1, BDNF, BGLAP, BHLHA15, BIVM, BLOC1S1, BMP1, BMP10, BMP15, BMP2, BMP3, BMP4, BMP5, BMP6, BMP7, BMP8A, BMP8B, BMPER, BMPR2, BPI, BPIFA1, BPIFC, BRICD5, BTC, BTN1A1, C1QA, C1QBP, C1QC, C1QL4, C1QTNF1, C1QTNF12, C1QTNF2, C1QTNF4, C1QTNF5, C1QTNF6, C1R, C1RL, C1S, C2, C3, C4A, C4B, C4BPA, C4BPB, C5, C6orf58, C8A, C9, C9orf72, CA6, CABP1, CALCA, CALCB, CALR, CAMP, CARTPT, CBLIF, CBLN2, CBLN3, CBLN4, CBR3, CCBE1, CCK, CCL1, CCL11, CCL13, CCL14, CCL15, CCL16, CCL17, CCL18, CCL19, CCL2, CCL20, CCL21, CCL22, CCL23, CCL24, CCL25, CCL26, CCL27, CCL28, CCL3, CCL3L3, CCL4, CCL5, CCL7, CCL8, CCN2, CCN4, CCN5, CCN6, CCR1, CCR5, CCR6, CD109, CD14, CD177, CD180, CD1A, CD1B, CD1C, CD1D, CD1E, CD33, CD36, CD40LG, CD59, CD5L, CD63, CD70, CD81, CD9, CDH13, CDK13, CDNF, CEACAM16, CEACAM6, CEACAM8, CEL, CELA1, CELA2A, CELA2B, CELA3A, CELA3B, CEP164, CER1, CES1, CES2, CES3, CES4A, CES5A, CETP, CFAP58, CFB, CFH, CFHR1, CFHR3, CFI, CFL1, CFL2, CFP, CGA, CGB2, CGB3, CHAD, CHADL, CHEK1, CHGA, CHGB, CHI3L1, CHI3L2, CHIA, CHID1, CHIT1, CHRD, CHRDL2, CHST4, CILP, CKB, CKLF, CKM, CLCA1, CLCF1, CLEC11A, CLEC18B, CLEC18C, CLEC3A, CLEC3B, CLIC1, CLU, CLUL1, CMA1, CMTM1, CMTM2, CMTM3, CMTM5, CMTM7, CMTM8, CNOT1, CNP, CNTF, COCH, COL10A1, COL11A1, COL11A2, COL12A1, COL13A1, COL14A1, COL15A1, COL16A1, COL17A1, COL18A1, COL19A1, COL1A1, COL1A2, COL20A1, COL21A1, COL22A1, COL23A1, COL24A1, COL25A1, COL27A1, COL28A1, COL2A1, COL3A1, COL4A1, COL4A2, COL4A3, COL4A4, COL4A5, COL4A6, COL5A1, COL5A2, COL5A3, COL6A1, COL6A2, COL6A3, COL7A1, COL8A1, COL8A2, COL9A1, COL9A2, COL9A3, COLEC10, COLEC11, COLEC12, COLQ, COMP, COPA, CORT, CP, CPA1, CPA2, CPA3, CPA4, CPA5, CPA6, CPAMD8, CPB1, CPB2, CPD, CPE, CPN1, CPN2, CPNE9, CPO, CPQ, CPXM1, CPXM2, CPZ, CRB1, CREG1, CREG2, CRELD2, CRH, CRHBP, CRISP1, CRISP2, CRISP3, CRISPLD1, CRISPLD2, CRLF1, CRP, CRTAP, CSF1, CSF2, CSF3, CSH1, CSH2, CSHL1, CSN1S1, CSN2, CSN3, CST1, CST2, CST3, CST5, CST7, CSTA, CSTB, CTBS, CTF1, CTHRC1, CTRB1, CTRB2, CTRL, CTSB, CTSC, CTSD, CTSF, CTSG, CTSH, CTSK, CTSL, CTSO, CTSS, CTSV, CTSW, CTSZ, CX3CL1, CX3CR1, CXCL1, CXCL10, CXCL11, CXCL12, CXCL13, CXCL14, CXCL16, CXCL17, CXCL2, CXCL3, CXCL5, CXCL6, CXCL8, CXCL9, CYP4A22, CYTL1, DAG1, DAND5, DBH, DCN, DCSTAMP, DDB1, DDR1, DDT, DEFA3, DEFA4, DEFA5, DEFA6, DEFB1, DEFB103A, DEFB103B, DEFB109B, DEFB131A, DEFB131B, DEFB132, DEFB4A, DHH, DIPK2A, DKK1, DKK2, DKK3, DKK4, DKKL1, DLG3, DLK1, DMBT1, DMKN, DMXL2, DNAJC9, DPEP1, DPT, DPYSL3, DSCAML1, DYNC2I1, EBI3, ECRG4, EDDM3A, EDN1, EDN2, EDN3, EEF1A1, EFEMP1, EFNA1, EFNA2, EFNA3, EFNA4, EFNB1, EFNB2, EFNB3, EGF, EGFL6, EGFL7, EGFR, EIF2A, ELANE, ELFN1, ELFN2, ELOA, EMILIN1, ENDOU, ENG, ENO1, ENO2, ENO3, ENOX1, ENOX2, ENPEP, ENPP1, ENPP2, ENTPD6, EPGN, EPO, EPPIN, EPX, ERAP1, ERBB3, EREG, ERFE, ERVH48-1, ESF1, ESR2, EZR, F10, F11, F12, F2, F3, F5, F7, F8, F9, FABP3, FADS1, FAM184A, FAM20A, FAM20C, FAM3B, FAM3C, FAM3D, FAP, FASLG, FAT1, FBLN1, FBLN5, FBN1, FCGRT, FCRL2, FETUB, FGA, FGB, FGF1, FGF10, FGF11, FGF12, FGF13, FGF14, FGF16, FGF17, FGF18, FGF2, FGF20, FGF21, FGF22, FGF23, FGF3, FGF4, FGF5, FGF6, FGF9, FGFBP1, FGFBP2, FGFBP3, FGFR2, FGFR3, FGG, FJX1, FKRP, FKTN, FLRT1, FLRT3, FLT1, FLT3LG, FMOD, FN1, FNDC4, FREM3, FRMD4B, FRMD7, FRZB, FSHB, FST, FSTL1, FSTL3, FUCA2, FURIN, FZD1, GAL, GAL3ST4, GAS6, GAST, GATA1, GATA4, GC, GCG, GCNT1, GDF10, GDF11, GDF15, GDF2, GDF3, GDF5, GDF6, GDF7, GDF9, GDNF, GFRA4, GGH, GGT1, GH1, GH2, GHR, GHRH, GHRL, GIP, GJA1, GJA4, GJA8, GJB1, GJB2, GJB4, GJC2, GKN1, GKN2, GLDN, GLE1, GLIPR1, GLIPR1L1, GLIPR1L2, GLIPR2, GNB2, GNL1, GNL3, GNLY, GNRH1, GNRH2, GOLM1, GP1BA, GPC1, GPC2, GPC5, GPC6, GPHA2, GPHB5, GPI, GPLD1, GPNMB, GPR15, GPR15LG, GPR50, GPRC5B, GPX3, GRAP, GRAP2, GRB2, GREM1, GREM2, GRN, GRP, GSDMD, GSN, GSTP1, GUCA1B, GUSB, H2BC10, H2BC11, H2BC12, H2BC21, H2BC4, H2BC6, H2BC7, H2BC8, HABP2, HAMP, HAPLN3, HBA2, HBB, HBEGF, HCN2, HDGF, HFE, HGF, HGFAC, HILPDA, HJV, HLA-A, HLA-B, HLA-C, HLA-E, HLA-F, HLA-G, HMCN2, HMGB1, HMGB2, HMGN2, HMOX1, HMSD, HPR, HPX, HSPA8, HSPB1, HSPD1, HSPG2, HTRA1, HYAL1, IAPP, IBSP, ICAM1, IDE, IDO1, IFNA10, IFNA16, IFNA2, IFNA21, IFNA4, IFNA6, IFNA7, IFNA8, IFNB1, IFNE, IFNG, IFNK, IFNL1, IFNL2, IFNL3, IFNW1, IGF1, IGF2, IGFALS, IGFBP1, IGFBP2, IGFBP3, IGFBP4, IGFBP5, IGFBP6, IGFBP7, IGFBPL1, IGFL1, IGFL2, IGFL3, IGFL4, IHH, IL10, IL11, IL12A, IL12B, IL13, IL13RA2, IL15, IL15RA, IL16, IL17A, IL17B, IL17C, IL17D, IL17F, IL18, IL18BP, IL19, IL1A, IL1B, IL1RN, IL2, IL20, IL21, IL22, IL22RA2, IL23A, IL24, IL25, IL26, IL27, IL3, IL31, IL32, IL33, IL34, IL36A, IL36B, IL36G, IL36RN, IL37, IL38, IL4, IL40, IL4R, IL5, IL5RA, IL6, IL7, IL9, IL9R, INA, INHA, INHBA, INHBB, INHBC, INHBE, INS, INSL3, INSL4, IRAK4, IRF2BPL, ITGAM, ITGB2, ITGB7, ITM2B, JAM3, JAML, JCHAIN, KARS1, KAT2A, KATNIP, KDSR, KISS1, KIT, KITLG, KLF10, KLHL17, KLHL34, KLK11, KLK12, KLK13, KLK14, KLK3, KLK5, KLK6, KLK7, KLK8, KLKB1, KMO, KNG1, KRIT1, KRT1, KRT10, KRT2, KRT31, KRT33A, KRT33B, KRT34, KRT35, KRT78, KRT81, KRT83, KRT85, KRT86, KRT9, KRTDAP, LACRT, LALBA, LAMA1, LAMA5, LAMB1, LAMC1, LAMC2, LAMP2, LBP, LCAT, LCN1, LCN2, LCP1, LECT2, LEFTY1, LEFTY2, LEP, LGALS1, LGALS3, LGALS3BP, LGALS4, LGALS8, LGALS9, LGI1, LGI4, LGR6, LHB, LHX1, LIF, LILRB2, LIME1, LINGO1, LINGO2, LINGO3, LINGO4, LIPC, LIPG, LIPH, LIPI, LMAN2, LNPEP, LOX, LOXL1, LOXL2, LOXL3, LOXL4, LPL, LPO, LRG1, LRIG1, LRIG2, LRIG3, LRRC15, LRRC17, LRRC24, LRRC32, LRRC3B, LRRC3C, LRRC4C, LRRK2, LRRN1, LRRN2, LRRTM1, LRRTM3, LRRTM4, LRTM1, LRTM2, LTA, LTB, LTBP2, LTBP4, LTF, LUM, LXN, LY86, LY96, LYPD3, LYPD8, LYZL4, MAN2B1, MANF, MAPT, MASP1, MASP2, MATN1, MATN2, MATN3, MATN4, MBL2, MCAM, MCF2L, MDGA1, MDH1, MECP2, MEP1A, MERTK, METRN, METRNL, MFGE8, MFNG, MIA, MICA, MICB, MIF, MISO1, MMEL1, MMP1, MMP10, MMP11, MMP12, MMP13, MMP14, MMP15, MMP16, MMP17, MMP19, MMP2, MMP20, MMP24, MMP25, MMP26, MMP27, MMP28, MMP3, MMP7, MMP8, MMP9, MMRN2, MOV10, MOXD1, MPO, MPZL1, MR1, MRGPRD, MROH7, MRPL18, MS4A1, MSLN, MSMB, MSMP, MSN, MST1, MSTN, MT3, MTCL1, MTCL2, MTHFD2, MTMR4, MTUS1, MUC1, MUC13, MUC4, MUC5AC, MUC5B, MYDGF, MYO1G, MYOC, NAMPT, NAPSA, NAXE, NCOA5, NDP, NDUFAF7, NENF, NGF, NMB, NMUR2, NODAL, NOG, NPC2, NPFF, NPPA, NPPB, NPPC, NPY, NRG1, NRG2, NRG3, NRG4, NRP1, NTF3, NTF4, NUCB1, NUCB2, NUDT1, NUDT3, NYX, OAS2, OAS3, OCSTAMP, ODAM, OGN, OLFM1, OLFM3, OLFM4, OPRPN, ORM1, ORM2, OSM, OSTN, OTOG, OTOL1, OXT, PANX1, PANX2, PANX3, PAPPA, PATE2, PATE4, PCDH1, PCDH8, PCOLCE, PCSK1, PCSK1N, PCSK2, PCSK5, PCSK6, PCSK9, PDE4C, PDGFA, PDGFB, PDGFC, PDGFD, PDIA3, PDIA4, PDIA6, PDZD7, PECAM1, PF4, PF4V1, PGC, PGF, PGK1, PGLYRP1, PGLYRP2, PGLYRP3, PGLYRP4, PGR, PHEX, PI15, PI16, PIBF1, PIGR, PIK3CD, PIK3CG, PIP, PKHD1L1, PKP4, PLA1A, PLA2G10, PLA2G15, PLA2G1B, PLA2G2A, PLA2G3, PLA2G6, PLAT, PLAU, PLBD1, PLEKHH3, PLEKHO1, PLG, PLOD3, PLTP, PMPCA, PNLIP, PNLIPRP1, PNLIPRP2, PNLIPRP3, PODN, PODXL, POMC, PON1, PON3, POP1, POSTN, POTEF, POTEI, PPBP, PPFIBP2, PPIA, PPP1R1A, PPY, PRB2, PRDX1, PRDX5, PRDX6, PRH2, PRKAG2, PRKAG3, PRL, PROC, PROM1, PROS1, PROZ, PRR4, PRSS1, PRSS2, PRSS21, PRSS3, PRSS33, PRSS48, PRSS54, PRSS56, PRSS57, PRSS8, PRTG, PRTN3, PSAP, PSAPL1, PSPN, PTGDS, PTGIR, PTGIS, PTH, PTHLH, PTN, PTPRR, PTX3, PVR, QSOX1, QSOX2, R3HDML, RAB11FIP4, RAET1E, RALGAPA2, RAMP1, RARRES1, RARRES2, RBBP8NL, RBMX, RBP3, RBP4, RDX, REG1A, REG1B, REG3A, REG3G, RELN, REN, RETN, RETNLB, RNASE6, RNASE7, RNASET2, RNLS, RPL39, RPS27A, RS1, RSPO1, RSPO2, RSPO3, RSPO4, RTN3, RTN4RL1, RTN4RL2, S100A11, S100A13, S100A16, S100A4, S100A7, S100A8, S100A9, S100B, S1PR1, SAA1, SAA2, SAA4, SAAL1, SBNO2, SCARA3, SCG2, SCGB1A1, SCGB1D1, SCGB1D2, SCGB1D4, SCGB2A1, SCGB2A2, SCGB3A1, SCGB3A2, SCRG1, SCT, SCUBE1, SCUBE2, SCUBE3, SDCBP, SDF2, SECTM1, SELE, SELENBP1, SELENOP, SELP, SEMA3A, SEMA3B, SEMA3C, SEMA3D, SEMA3E, SEMA3F, SEMA3G, SEMA4A, SEMA4B, SEMA4C, SEMA4D, SEMA4F, SEMA4G, SEMA5A, SEMA6A, SEMA6B, SEMA6C, SEMA6D, SEMA7A, SEMG1, SEMG2, SERPINA1, SERPINA10, SERPINA11, SERPINA12, SERPINA2, SERPINA3, SERPINA4, SERPINA5, SERPINA6, SERPINA7, SERPINA9, SERPINB1, SERPINB10, SERPINB11, SERPINB12, SERPINB13, SERPINB2, SERPINB3, SERPINB4, SERPINB5, SERPINB6, SERPINB7, SERPINB8, SERPINB9, SERPINC1, SERPIND1, SERPINE1, SERPINE2, SERPINE3, SERPINF1, SERPINF2, SERPING1, SERPINH1, SERPINI1, SERPINI2, SFN, SFRP1, SFRP2, SFRP4, SFRP5, SFTPA1, SFTPA2, SFTPB, SFTPC, SFTPD, SH2D1A, SH3BGRL, SH3KBP1, SH3PXD2A, SHH, SIAE, SIGLEC6, SIL1, SIPA1L3, SIRPG, SLIT1, SLIT2, SLIT3, SLPI, SLURP1, SLURP2, SMARCA4, SMOC2, SMPD1, SMPDL3A, SMPDL3B, SMR3B, SNCA, SNX1, SNX2, SOD1, SOD3, SORD, SORL1, SOST, SOSTDC1, SPARC, SPARCL1, SPINT1, SPN, SPNS2, SPOCK1, SPOCK2, SPOCK3, SPON1, SPP1, SPTBN2, SPX, SRD5A2, SRGN, SRPX2, SSC5D, SSH2, SST, SSTR3, ST14, STAB1, STAG3, STC1, STC2, STOM, STX2, STX4, SULF1, SULF2, SUPT20HL2, TAC1, TAC3, TAC4, TACSTD2, TAFA1, TAFA2, TAFA3, TAFA4, TAFA5, TBX21, TBX5, TCN1, TCN2, TCTA, TCTN1, TEK, TF, TFAP2C, TFF1, TFF2, TFF3, TFPI, TFPI2, TFRC, TGFA, TGFB1, TGFB2, TGFB3, TGFBI, TGFBR3, TGS1, THBD, THBS1, THBS4, THNSL2, THPO, THY1, TIMM8B, TIMP1, TIMP2, TIMP3, TIMP4, TINAG, TINAGL1, TLE2, TLR3, TMC8, TMED1, TMEM98, TMIGD2, TMPRSS6, TNC, TNF, TNFAIP2, TNFAIP6, TNFRSF11A, TNFRSF11B, TNFRSF1A, TNFRSF6B, TNFSF10, TNFSF11, TNFSF12, TNFSF13, TNFSF13B, TNFSF14, TNFSF15, TNFSF18, TNFSF4, TNFSF8, TNFSF9, TNXB, TOLLIP, TPI1, TPO, TPSAB1, TPSD1, TPSG1, TPT1, TRH, TRHDE, TRIL, TSHB, TSHR, TSKU, TSLP, TSPAN32, TST, TTBK2, TTR, TUT4, TWSG1, TXLNA, UBA52, UBB, UBC, UBN2, UCN, UCN2, UCN3, ULBP1, ULBP2, ULBP3, UMODL1, USPL1, UTP11, UTS2, VASH1, VASN, VCAM1, VCAN, VEGFA, VEGFB, VEGFC, VEGFD, VGF, VIPR2, VIT, VPREB1, VPREB3, VSTM1, VTN, VWA1, VWA2, VWC2, VWC2L, WASF1, WASF2, WFDC1, WFDC2, WFDC6, WFIKKN2, WNT1, WNT10A, WNT10B, WNT11, WNT16, WNT2, WNT2B, WNT3, WNT3A, WNT4, WNT5A, WNT5B, WNT6, WNT7A, WNT7B, WNT8A, WNT8B, WNT9A, WNT9B, XCL1, XDH, XYLT1, XYLT2, YARS1, YWHAZ, ZAP70, ZFC3H1, ZG16, ZG16B, ZNF446, ZNF649, ZP3, ZSWIM5, ZYX
